Paper: PMC4402036
Gene lists read by software from the paper's tables and supplementary files (Rummagene). Names were converted to human gene symbols, whatever the organism studied; row order is not kept.

Column: v1.xml-TABLE_I-Genes
Genes (10): AR, FGF10, FGF2, FGF7, FGF9, HGF, MSMB, NKX3-1, PIGF, SMN1
